Paper: PMC5861491
Source: Rummagene, which extracts columns of genes from supplementary tables. Genes are given as human symbols even where the study used another organism, and not in the table's order.

Column: 12918_2018_537_MOESM1_ESM.docx-0-Gene
Caption: Figure **1**  Supplementary Material. (DOCX 2898 kb)
Genes (15): AR, BRAF, EGFR, ERBB2, FGF10, FGF3, FGFR1, FGFR2, FGFR3, HRAS, KDR, KRAS, NRAS, RAF1, RET

Column: 12918_2018_537_MOESM1_ESM.docx-3-Gene_name_1
Caption: Figure **1**  Supplementary Material. (DOCX 2898 kb)
Genes (12): AR, ESRRB, ESRRG, HNF4A, NR2C1, NR2C2, NR3C1, NR3C2, PGR, RXRA, RXRB, RXRG

Column: 12918_2018_537_MOESM1_ESM.docx-3-Gene_name_2
Caption: Figure **1**  Supplementary Material. (DOCX 2898 kb)
Genes (11): AR, ESRRB, ESRRG, HNF4A, NR2C1, NR2C2, NR3C2, PGR, RXRA, RXRB, RXRG

Column: 12918_2018_537_MOESM1_ESM.docx-4-Gene_name_1
Caption: Figure **1**  Supplementary Material. (DOCX 2898 kb)
Genes (32): ABL1, ABL2, AKT1, ARAF, BRAF, EGFR, ERBB2, ERBB3, ERBB4, GRB2, GSK3B, HRAS, KRAS, MAP2K1, MAP2K2, MAP2K4, MAPK1, MAPK3, MAPK8, MAPK9, NCK1, NRAS, PAK1, PAK2, PAK3, PAK6, PRKCA, PTK2, RAF1, RPS6KB1, RPS6KB2, SRC

Column: 12918_2018_537_MOESM1_ESM.docx-4-Gene_name_2
Caption: Figure **1**  Supplementary Material. (DOCX 2898 kb)
Genes (38): ABL1, ABL2, AKT1, AKT2, ARAF, BRAF, CDKN1B, EGF, EGFR, ERBB2, ERBB3, ERBB4, GRB2, GSK3B, HRAS, KRAS, MAP2K1, MAP2K2, MAP2K4, MAP2K7, MAPK1, MAPK3, NRAS, PAK1, PAK2, PAK3, PAK4, PAK5, PAK6, PRKCA, PTK2, RAF1, RPS6KB1, RPS6KB2, SOS1, SOS2, SRC, TGFA
